Paper: PMC12446768
Gene lists read by software from the paper's tables and supplementary files (Rummagene). Names were converted to human gene symbols, whatever the organism studied; row order is not kept.

Column: main.nxml-Table_III-Gene
Genes (7): IL4, POSTN, CST1, ALOX15, CCL26, IL5, IL13
